Paper: PMC11436361
Gene lists read by software from the paper's tables and supplementary files (Rummagene). Names were converted to human gene symbols, whatever the organism studied; row order is not kept.

Column: 41375_2024_2351_MOESM1_ESM.docx-2-Antigen
Genes (9): CD33, CD34, CD38, CLEC12A, FLT3, IL1RAP, IL3RA, MSLN, NECTIN2
